Paper: PMC12466828
Source: Rummagene, which extracts columns of genes from supplementary tables. Genes are given as human symbols even where the study used another organism, and not in the table's order.

Column: antioxidants-14-01065.nxml-Table_3-Name
Genes (10): PIK3CB, PIK3R1, SRC, PIK3CA, MAPK1, AKT1, STAT3, HSP90AA1, ESR1, EGFR
